Paper: PMC6381325
Gene lists read by software from the paper's tables and supplementary files (Rummagene). Names were converted to human gene symbols, whatever the organism studied; row order is not kept.

Column: mmc3.xlsx-Table_S2-Table_S2_related_to_Figure_2_Differentially_spliced_genes_in_matched_NSCLC_Non-cancer_cohort
Caption: See also **Table S2**  Table S2. Differentially Spliced Genes in Matched NSCLC/non-cancer Cohort, Related to Figure 2
Genes (1550): AAMP, ABHD17A, ABHD5, ABI3, ACAP1, ACAT1, ACER3, ACLY, ACO2, ACOT7, ACRBP, ACTB, ACTG1, ACYP2, ADA2, ADGRE5, ADI1, ADK, AFTPH, AGO2, AGPAT1, AGTPBP1, AIF1, AIMP1, AKAP8L, AKIP1, AKIRIN2, AKR1A1, AKR7A2, ALAS2, ALDH2, ALDH9A1, ALDOA, ALKBH7, ALOX5, ALOX5AP, ALYREF, AMPD2, ANAPC16, ANAPC4, ANGPT1, ANK1, ANK3, ANKZF1, ANO2, ANP32B, ANXA1, ANXA11, ANXA2, ANXA6, AP1B1, AP1G2, AP1M1, AP1S2, AP2B1, AP2S1, API5, APLP2, APMAP, APOBEC3C, APOBEC3G, APP, APRT, AQP10, AQR, ARF1, ARF4, ARF5, ARGLU1, ARHGAP1, ARHGAP15, ARHGAP17, ARHGAP18, ARHGAP21, ARHGAP25, ARHGAP27, ARHGAP4, ARHGAP6, ARHGAP9, ARHGDIB, ARHGEF1, ARHGEF12, ARHGEF3, ARID4B, ARL2, ARLN, ARMCX6, ARPC1A, ARPC1B, ARPC2, ARPC5, ARRDC1, ASAH1, ASF1A, ATF4, ATG3, ATG5, ATOX1, ATP2B1, ATP5F1A, ATP5F1B, ATP5F1E, ATP5MC2, ATP5MC3, ATP5MG, ATP5MJ, ATP5PB, ATP5PO, ATP6AP1, ATP6V0E1, ATP6V1A, ATP6V1E1, ATP6V1F, ATXN10, ATXN7L3, AZIN1, BABAM2, BARD1, BBLN, BBS2, BBX, BCAP31, BCCIP, BCLAF1, BEX3, BEX4, BICD2, BID, BLNK, BLOC1S2, BLOC1S6, BNIP3, BRD3, BRD7, BRIX1, BRK1, BRMS1, BROX, BRWD3, BSG, BST2, BTBD2, BTG1, BTN3A2, BUB3, BZW1, C11orf58, C12orf75, C12orf76, C1QBP, C1orf162, CA1, CACYBP, CALD1, CALM1, CALM2, CALM3, CAMTA1, CAND1, CANX, CAPG, CAPN1, CAPN11, CAPNS1, CAPRIN1, CAPZB, CARD16, CARD19, CASP1, CASP4, CASP8, CAT, CAV2, CBFB, CBL, CBX7, CCNH, CCNL1, CCNL2, CCS, CCT3, CCT4, CCT5, CCT7, CCT8, CD151, CD163, CD19, CD22, CD244, CD2AP, CD36, CD4, CD44, CD48, CD53, CD58, CD63, CD74, CD79B, CD82, CD99, CDC123, CDC27, CDC37, CDC42, CDC42BPB, CDC42SE1, CDC50A, CDK16, CDK5RAP2, CDK5RAP3, CENPE, CENPT, CEP44, CEP57L1, CETN2, CETP, CFD, CFL1, CFLAR, CFP, CHCHD3, CHD3, CHD4, CHFR, CHMP7, CIAO2A, CIAO2B, CKB, CLASP1, CLEC12A, CLEC2B, CLEC2D, CLIC3, CLK1, CLN8, CLTA, CLU, CMC1, CMC2, CMIP, CMTM2, CMTM5, CNBP, CNDP2, CNOT1, CNOT2, CNOT7, CNOT8, CNPPD1, CNTRL, COA1, COL6A3, COMMD6, COMMD8, COMT, COPA, COPB1, COPS3, COPS6, CORO1A, COTL1, COX5A, COX5B, COX6B1, COX7C, CPD, CPQ, CPSF6, CPT1A, CPVL, CREB1, CRELD1, CRKL, CRLF3, CRNKL1, CRTC2, CRYL1, CRYM, CS, CSDE1, CSF1R, CST3, CTDNEP1, CTDSPL, CTSA, CTSH, CTSS, CTSW, CUL1, CUL3, CUL4A, CUX1, CWC15, CYB5D2, CYB5R3, CYB5R4, CYBA, CYBB, CYBC1, CYC1, CYFIP2, CYLD, CYRIA, CYRIB, CYTH2, CYTIP, DAP, DAP3, DBI, DBNL, DCAF6, DCK, DCP2, DCTN1, DCTN2, DCXR, DDB1, DDOST, DDX1, DDX18, DDX21, DDX27, DDX3X, DDX46, DDX5, DENND1C, DENND4B, DENND5A, DENND6B, DERA, DESI1, DGKA, DGKD, DHFR, DHRS7, DHX15, DHX30, DHX9, DIMT1, DLD, DMTN, DNAJA1, DNAJB11, DNAJC10, DNAJC4, DNAJC7, DNM2, DNMT1, DOCK10, DOCK2, DOCK8, DOK2, DPEP2, DPF2, DPM1, DRAM2, DSTN, DTNBP1, DUS1L, DUSP1, DUSP11, DUSP22, DUT, DYNLL1, DYNLRB1, DYNLT3, EAF2, EAPP, ECD, ECHS1, EDEM2, EEF1A1, EEF1B2, EEF1D, EEF2, EFHD2, EGFL7, EIF1, EIF1AX, EIF1B, EIF2A, EIF2AK1, EIF2B5, EIF2S3, EIF3B, EIF3D, EIF3E, EIF3F, EIF3G, EIF3H, EIF3I, EIF3K, EIF3L, EIF3M, EIF4A2, EIF4A3, EIF4B, EIF4E2, EIF4E3, EIF4G3, EIF4H, EIF5, ELF1, ELMO2, ELOVL1, ELOVL5, ELOVL7, ELP1, EMC4, EMC7, EMD, EML4, EMP3, ENO1, EPRS1, EPS15L1, ERCC1, ERCC3, ESYT1, ESYT2, ETFA, ETS1, EVA1B, EVL, EWSR1, EXOC7, EXOSC10, EXOSC8, EZR, F13A1, F2R, FAAP20, FAH, FAM120A, FAM162A, FAM50A, FAR1, FARSB, FAU, FBXL3, FBXL5, FBXW5, FCER1G, FCGR2A, FCGR3A, FCGRT, FCMR, FCN1, FDFT1, FER, FERMT3, FEZ2, FGD3, FGR, FHOD1, FIG4, FKBP1A, FKBP8, FLI1, FLII, FLNA, FLOT1, FLOT2, FMR1, FNBP1, FNBP1L, FOS, FOXN3, FRG1, FRMD3, FTH1, FTL, FUNDC2, FUT8, FXR1, FXYD5, FYB1, G6PD, GAA, GABARAPL2, GAK, GANAB, GAPDH, GASK1A, GATA1, GBA2, GDI2, GET3, GGA2, GHITM, GIT2, GLA, GLB1, GLG1, GLIPR1, GLIPR2, GLOD4, GLRX, GLUD1, GLUL, GMPR, GNA15, GNAI2, GNAI3, GNAO1, GNAS, GNB5, GNG11, GNG8, GNL1, GNL2, GNL3, GNL3L, GNLY, GNPTAB, GOLGA2, GOLPH3, GORASP2, GP1BA, GP6, GP9, GPAA1, GPCPD1, GPI, GPR137, GPS1, GPSM3, GPX1, GPX4, GRAP2, GRK2, GRK4, GRK5, GRN, GSN, GSTM2, GSTM3, GSTM4, GSTM5, GSTO1, GSTP1, GTF2A2, GTF3C6, GUCD1, GUCY1A1, H2BC12, H2BC4, H3-3A, H3-3B, HADHA, HADHB, HARS1, HAX1, HBD, HBG2, HBQ1, HCK, HCLS1, HCST, HDAC1, HDAC5, HDAC8, HDAC9, HEBP2, HERC2, HERPUD1, HEXB, HGS, HIF1A, HIKESHI, HINT1, HLA-A, HLA-B, HLA-C, HLA-DMA, HLA-DPA1, HLA-DPB1, HLA-DQB1, HLA-DRA, HLA-DRB1, HLA-E, HMG20B, HMGB1, HNRNPA1, HNRNPD, HNRNPDL, HNRNPK, HNRNPM, HNRNPU, HOMER2, HOOK3, HPCAL1, HPRT1, HPSE, HSD17B11, HSP90AB1, HSP90B1, HSPA4, HSPA5, HSPA8, HSPA9, HSPB1, HSPD1, HSPH1, HTATIP2, HTATSF1, HTT, HVCN1, IARS2, ICAM3, ID2, IDH3B, IDS, IFI27, IFI27L1, IFI27L2, IFITM2, IFITM3, IFNAR1, IFNGR2, IFRD1, IFT81, IGFBP2, IGSF6, IK, IKZF1, IL10RA, IL16, IL27RA, IL2RG, IL6ST, ILF2, ILF3, IMPA2, IMPDH2, INF2, INPP5D, IQGAP1, IQGAP2, IRF1, IRF7, IRF8, ISCA1, ISCU, ISG20, ITGA2B, ITGA4, ITGA5, ITGAM, ITGB2, ITPR2, ITSN2, JAML, JKAMP, KAT8, KATNAL1, KCMF1, KDELR2, KDM1A, KDM4C, KDM5A, KHDRBS1, KIF2A, KIF3C, KIFAP3, KLF2, KLF6, KLHDC8B, KLHL35, KLRB1, KLRF1, KRAS, KSR1, KYNU, LAMB2, LAMP1, LAMTOR1, LAPTM4A, LAPTM4B, LAPTM5, LARP1, LARP4, LARS1, LBR, LCK, LCMT1, LCN2, LCP1, LCP2, LDAF1, LDHA, LDHB, LEF1, LEPROTL1, LGALS2, LGALS3BP, LIG1, LIMD2, LITAF, LMAN1, LMNA, LOXL3, LPXN, LRPAP1, LRRC28, LRRFIP2, LSM1, LSM3, LSMEM1, LSP1, LST1, LTA4H, LTBP1, LY6G6F, LY86, LYL1, LYZ, LZTS2, MACF1, MACROH2A1, MAD2L2, MAF1, MALT1, MAN1A2, MAOB, MAP1A, MAP1LC3A, MAP1LC3B, MAP2K3, MAP3K1, MAP3K2, MAP4K1, MAP4K2, MAPK1IP1L, MAPKAPK3, MARCHF2, MARCHF6, MAT2B, MAU2, MBD2, MBD5, MBNL3, MBOAT2, MBP, MBTPS1, MCL1, MCRS1, MCUB, MCUR1, MDH1, MEA1, MEAF6, MECP2, MED15, MED16, MED28, MEF2C, MEST, METAP1, METTL22, METTL26, MFF, MFNG, MGAT4B, MGAT5, MGLL, MGST3, MIER1, MINDY1, MISP3, MITF, MLEC, MLF2, MLLT3, MMADHC, MMP1, MNDA, MOB2, MORF4L1, MPP1, MRPL13, MRPL23, MRPL28, MRPL3, MRPL37, MRPL39, MRPL47, MRPS15, MS4A1, MS4A6A, MS4A7, MSRB2, MTCH1, MTMR12, MTMR14, MTPN, MTSS1, MTURN, MX1, MX2, MYD88, MYL12A, MYL12B, MYL6, MYL9, MYO1F, MYOM1, NAA38, NAAA, NACA, NADK2, NAGA, NAP1L1, NAPA, NAPG, NARS1, NAXE, NBDY, NBEAL2, NBN, NBR1, NCF1, NCF2, NCKAP1L, NCKIPSD, NCOA7, NCOR1, NCSTN, NDUFA1, NDUFA10, NDUFA12, NDUFAB1, NDUFAF3, NDUFB2, NDUFB4, NDUFB5, NDUFS2, NDUFS3, NDUFS4, NDUFS5, NENF, NEXN, NFAT5, NFATC2IP, NFATC3, NFKB1, NFKB2, NFKBIA, NGLY1, NIPSNAP2, NKTR, NLK, NMD3, NME4, NOL8, NONO, NOP53, NOSIP, NPEPPS, NPM1, NPRL3, NR3C1, NRDC, NRGN, NSA2, NSMAF, NSMCE1, NSMCE4A, NT5M, NTAN1, NUB1, NUCB1, NUCKS1, NUCLEOLIN, NUMA1, NUMB, NUP107, NUP88, NUP98, NUTF2, NXF1, NXF3, OAS1, OAT, OAZ1, OCIAD2, ODC1, OGA, OGDH, OGFRL1, OLA1, ORAI2, ORMDL1, ORMDL3, OST4, OTUB1, OTUD5, OTULINL, OXA1L, P2RX1, PABIR2, PABPC1, PACS2, PACSIN2, PAIP1, PALS2, PARK7, PARL, PARP8, PARVB, PARVG, PAWR, PBRM1, PBXIP1, PCBP2, PCF11, PCMT1, PCP2, PCTP, PCYT1B, PDAP1, PDCD2, PDCD4, PDCD5, PDCD6IP, PDE7A, PDGFA, PDHB, PDIA4, PDIA6, PDLIM1, PDLIM7, PEAR1, PEBP1, PEF1, PF4, PFDN5, PFN1, PGLS, PHB1, PHB2, PHF10, PHF11, PHF20L1, PHIP, PI4KB, PIGF, PIGT, PIK3AP1, PIK3CD, PIK3CG, PIK3R1, PIK3R5, PILRA, PIM2, PIP4K2A, PITPNM1, PITPNM2, PKIG, PKN1, PKP4, PLAAT1, PLAC8, PLAUR, PLCG2, PLEKHA8, PLEKHO1, PLIN3, PLP2, PLPBP, PLSCR1, PLTP, PLXNB2, PMPCA, PMPCB, PNISR, PNP, PNRC1, POLDIP2, POLE3, POLR2B, POLR2E, POLR2G, PPA1, PPA2, PPBP, PPDPF, PPIB, PPIG, PPM1N, PPP1CC, PPP1R12C, PPP1R14A, PPP1R18, PPP1R2, PPP1R7, PPP2CA, PPP2CB, PPP2R5C, PPP4R3A, PPP6R1, PPT1, PRCP, PRDX1, PRDX3, PRDX5, PRDX6, PRELID1, PREX1, PRKAB2, PRKAR1B, PRKAR2B, PRKCH, PRMT1, PRMT2, PRPF39, PRPF6, PRPF8, PRRC2C, PRTFDC1, PSEN1, PSMA4, PSMA5, PSMB1, PSMB10, PSMB6, PSMB7, PSMC2, PSMD14, PSMD7, PSMD8, PSME1, PSME2, PSME3, PSMF1, PSMG2, PTCRA, PTDSS1, PTDSS2, PTGES3, PTMA, PTMS, PTP4A1, PTP4A2, PTPN1, PTPN11, PTPN12, PTPN2, PTPN6, PTPRC, PTPRE, PUF60, PUM1, PVALB, PXK, PXN, PYGL, QPCT, QSOX1, RAB10, RAB11A, RAB13, RAB14, RAB18, RAB22A, RAB27B, RAB31, RAB32, RAB3GAP2, RAB5A, RAB6A, RAB6B, RAB8A, RABAC1, RABGAP1L, RABGGTA, RAC1, RACK1, RAD17, RAD23B, RAE1, RALGPS2, RALY, RAN, RASAL3, RASGRP2, RASSF1, RASSF4, RBBP4, RBBP6, RBL2, RBM3, RBM39, RBM5, RBMX, RBPMS2, RC3H2, RCSD1, RDX, RECQL, REEP3, REEP5, RELCH, RESF1, REST, REXO2, RFLNB, RGL2, RGS10, RGS19, RGS2, RGS3, RHEB, RHOA, RHOC, RHOT2, RIF1, RILPL2, RIPK2, RIPOR2, RNASEH2B, RNF114, RNF126, RNF13, RNF130, RNF138, RNF24, RNF38, RNF5, RNH1, RNPEP, RNPS1, RO60, ROGDI, RPA2, RPL10, RPL10A, RPL11, RPL12, RPL13, RPL13A, RPL14, RPL15, RPL18, RPL18A, RPL19, RPL21, RPL23, RPL23A, RPL24, RPL27, RPL27A, RPL28, RPL29, RPL3, RPL30, RPL31, RPL32, RPL34, RPL35, RPL36, RPL37, RPL37A, RPL38, RPL5, RPL6, RPL7, RPL7A, RPL8, RPL9, RPLP0, RPLP2, RPS11, RPS12, RPS13, RPS14, RPS15, RPS15A, RPS16, RPS18, RPS19, RPS19BP1, RPS2, RPS20, RPS21, RPS25, RPS26, RPS27, RPS27A, RPS28, RPS29, RPS3, RPS3A, RPS4X, RPS5, RPS6, RPS6KA1, RPS7, RPS8, RPS9, RPSA, RRAS, RSL1D1, RSL24D1, RSPH1, RSRP1, RTCB, RTN2, RUFY1, RYBP, S100A11, S100A4, S100A6, SAFB, SAMD14, SAMHD1, SAMM50, SAP30BP, SARAF, SARS1, SASH3, SATB1, SCAF4, SCN1B, SCP2, SCPEP1, SDHB, SEC11A, SEC11C, SEC23B, SEC24C, SEC61A1, SEC61B, SECISBP2, SELENOH, SELENOK, SELENOW, SELL, SEMA4D, SEPTIN11, SEPTIN4, SEPTIN6, SEPTIN9, SERF2, SERINC1, SERPINA1, SERPING1, SET, SF1, SF3B1, SF3B3, SFT2D1, SGTA, SH2B3, SH2D3C, SH3BGRL, SH3BGRL3, SHARPIN, SIK3, SIPA1, SKAP1, SKAP2, SKIC8, SKP1, SLA2, SLC25A39, SLC25A5, SLC25A6, SLC35D2, SLC38A2, SLC40A1, SLC50A1, SLC71A1, SLC7A7, SLIRP, SMAP2, SMCHD1, SMIM29, SMOX, SMPD1, SMS, SMU1, SNCA, SNF8, SNN, SNRNP200, SNRNP70, SNRPB2, SNRPC, SNRPD1, SNRPD2, SNRPD3, SNRPG, SNTB1, SNX10, SNX2, SNX3, SNX9, SOD1, SP110, SP3, SPAG7, SPCS3, SPDYC, SPG21, SPI1, SPINT2, SPTB, SPTLC2, SQOR, SRGN, SRI, SRP14, SRP72, SRRM1, SRRT, SRSF2, SRSF4, SRSF5, SRSF7, SS18, SSB, SSBP1, SSBP3, SSR1, SSR2, SSR3, SSR4, ST13, ST3GAL3, ST6GAL1, STARD7, STAT5A, STAT5B, STAT6, STIM2, STIP1, STK10, STK17A, STK26, STK4, STMP1, STON2, STRADB, STRAP, STRBP, STRN, STT3A, STT3B, STX10, STX11, STX8, STXBP2, SUCO, SUMO3, SUN2, SUPT5H, SVBP, SVIL, SVIP, SWAP70, SWI5, SYNGR2, SYPL1, SZRD1, TACC1, TAF12, TAGLN2, TALDO1, TANK, TAOK1, TAOK3, TAPBP, TARS3, TBC1D10C, TBC1D17, TBCA, TBCB, TBPL1, TCF3, TCF7, TCTA, TENT2, TERF2IP, TES, TEX9, TFPI, TGFB1I1, TGFBI, TGFBR2, THBS1, THEM5, THEMIS2, THOC2, TIMM17B, TIMP1, TINF2, TKFC, TKT, TLE5, TLK1, TLN1, TM9SF2, TM9SF3, TMBIM6, TMED2, TMEM131L, TMEM147, TMEM176B, TMEM179B, TMEM204, TMEM219, TMEM248, TMEM258, TMEM259, TMEM40, TMEM64, TMEM91, TMOD3, TMSB4X, TMX4, TNFAIP2, TNFRSF1B, TNNC2, TNPO1, TNS1, TOM1L2, TOMM7, TOP1, TOR1AIP1, TPM1, TPM2, TPM3, TPM4, TPR, TRAF3IP3, TRAPPC1, TRAPPC10, TRAPPC6A, TREML1, TRIM22, TRIM28, TRMT112, TRMT2B, TRPC4AP, TRUB2, TSPAN13, TSPAN2, TST, TSTD1, TTC17, TTLL7, TUBA1A, TUBA1B, TUBB4B, TUFM, TUSC2, TXNDC11, TXNL4B, TYK2, TYROBP, U2SURP, UBA2, UBA3, UBE2C, UBE2D1, UBE2D2, UBE2D3, UBE2J2, UBE2K, UBE2L3, UBE2N, UBE2Q1, UBE2R2, UBL5, UBL7, UBN1, UBXN1, UBXN11, UBXN2A, UBXN6, UFD1, UFL1, UIMC1, UNC119, UNC45A, UNC93B1, UPF3A, UQCRB, UQCRC1, UQCRC2, UQCRH, USF2, USP8, USP9X, UTP4, UXS1, VAPA, VDAC1, VGLL4, VIM, VMP1, VPS13A, VPS28, VPS29, VPS35, VPS39, VPS4B, VWF, WARS1, WASF1, WASF2, WASF3, WASHC2C, WBP11, WDFY4, WDR1, WDR11, WDR13, WIPF1, WIPI1, WNK1, WSB1, WSB2, XBP1, XPO6, XRCC5, XRCC6, XRN2, YAF2, YBX1, YIF1B, YIPF6, YME1L1, YPEL2, YWHAH, ZCCHC17, ZCRB1, ZDHHC12, ZDHHC2, ZFAND2B, ZFAND3, ZMAT2, ZNF346, ZNF778, ZNRF2, ZSWIM7, ZYX

Column: mmc3.xlsx-Table_S2-Unnamed_1
Caption: See also **Table S2**  Table S2. Differentially Spliced Genes in Matched NSCLC/non-cancer Cohort, Related to Figure 2
Genes (1546): AAMP, ABHD17A, ABHD5, ABI3, ACAP1, ACAT1, ACER3, ACLY, ACO2, ACOT7, ACRBP, ACTB, ACTG1, ACYP2, ADA2, ADI1, ADK, AFTPH, AGO2, AGPAT1, AGTPBP1, AIF1, AIMP1, AKAP8L, AKIP1, AKIRIN2, AKR1A1, AKR7A2, ALAS2, ALDH2, ALDH9A1, ALDOA, ALKBH7, ALOX5, ALOX5AP, ALYREF, AMPD2, ANAPC16, ANAPC4, ANGPT1, ANK1, ANK3, ANKZF1, ANO2, ANP32B, ANXA1, ANXA11, ANXA2, ANXA6, AP1B1, AP1G2, AP1M1, AP1S2, AP2B1, AP2S1, API5, APLP2, APMAP, APOBEC3C, APOBEC3G, APP, APRT, AQP10, AQR, ARF1, ARF4, ARF5, ARGLU1, ARHGAP1, ARHGAP15, ARHGAP17, ARHGAP18, ARHGAP21, ARHGAP25, ARHGAP27, ARHGAP4, ARHGAP6, ARHGAP9, ARHGDIB, ARHGEF1, ARHGEF12, ARHGEF3, ARID4B, ARL2, ARLN, ARMCX6, ARPC1A, ARPC1B, ARPC2, ARPC5, ARRDC1, ASAH1, ASF1A, ATF4, ATG3, ATG5, ATOX1, ATP2B1, ATP5F1A, ATP5F1B, ATP5F1E, ATP5MC2, ATP5MC3, ATP5MG, ATP5MJ, ATP5PB, ATP5PO, ATP6AP1, ATP6V0E1, ATP6V1A, ATP6V1E1, ATP6V1F, ATXN10, ATXN7L3, AZIN1, BABAM2, BARD1, BBLN, BBS2, BBX, BCAP31, BCCIP, BCLAF1, BEX3, BEX4, BICD2, BID, BLNK, BLOC1S2, BLOC1S6, BNIP3, BRD3, BRD7, BRIX1, BRK1, BRMS1, BROX, BRWD3, BSG, BST2, BTBD2, BTG1, BTN3A2, BUB3, BZW1, C11orf58, C12orf75, C12orf76, C1QBP, C1orf162, CA1, CACYBP, CALD1, CALM1, CALM2, CALM3, CAMTA1, CAND1, CANX, CAPG, CAPN1, CAPN11, CAPNS1, CAPRIN1, CAPZB, CARD16, CARD19, CASP1, CASP4, CASP8, CAT, CAV2, CBFB, CBL, CBX7, CCL5, CCNH, CCNL1, CCNL2, CCS, CCT3, CCT4, CCT5, CCT7, CCT8, CD151, CD163, CD19, CD22, CD244, CD2AP, CD36, CD4, CD44, CD48, CD53, CD58, CD63, CD74, CD79B, CD82, CD99, CDC123, CDC27, CDC37, CDC42, CDC42BPB, CDC42SE1, CDC50A, CDK16, CDK5RAP2, CDK5RAP3, CENPE, CENPT, CEP44, CEP57L1, CETN2, CETP, CFD, CFL1, CFLAR, CFP, CHD3, CHD4, CHFR, CHMP7, CIAO2A, CIAO2B, CKB, CLASP1, CLEC12A, CLEC2B, CLEC2D, CLIC3, CLK1, CLN8, CLTA, CLU, CMC1, CMC2, CMIP, CMTM2, CMTM5, CNBP, CNDP2, CNOT1, CNOT2, CNOT7, CNOT8, CNPPD1, CNTRL, COA1, COL6A3, COMMD6, COMMD8, COMT, COPA, COPB1, COPS3, COPS6, CORO1A, COTL1, COX5A, COX5B, COX6B1, COX7C, CPD, CPQ, CPSF6, CPT1A, CPVL, CREB1, CRELD1, CRKL, CRLF3, CRNKL1, CRTC2, CRYL1, CRYM, CS, CSDE1, CSF1R, CST3, CTDNEP1, CTDSPL, CTSA, CTSH, CTSS, CTSW, CUL1, CUL3, CUL4A, CUX1, CWC15, CYB5D2, CYB5R3, CYB5R4, CYBA, CYBB, CYBC1, CYC1, CYFIP2, CYLD, CYRIA, CYRIB, CYTH2, CYTIP, DAP, DAP3, DBI, DBNL, DCAF6, DCK, DCP1A, DCP2, DCTN1, DCTN2, DCXR, DDB1, DDOST, DDX1, DDX18, DDX21, DDX27, DDX3X, DDX46, DDX5, DENND1C, DENND4B, DENND5A, DENND6B, DERA, DESI1, DGKA, DGKD, DHFR, DHRS7, DHX15, DHX30, DHX9, DIMT1, DLD, DMTN, DNAJA1, DNAJB11, DNAJC10, DNAJC4, DNAJC7, DNM2, DNMT1, DOCK10, DOCK2, DOCK8, DOK2, DPEP2, DPF2, DPM1, DRAM2, DSTN, DTNBP1, DUS1L, DUSP1, DUSP11, DUSP22, DUT, DYNLL1, DYNLRB1, DYNLT3, EAF2, EAPP, ECD, ECHS1, EDEM2, EEF1A1, EEF1B2, EEF1D, EEF2, EFHD2, EGFL7, EIF1, EIF1AX, EIF1B, EIF2A, EIF2AK1, EIF2B5, EIF2S3, EIF3B, EIF3D, EIF3E, EIF3F, EIF3G, EIF3H, EIF3I, EIF3K, EIF3L, EIF3M, EIF4A2, EIF4A3, EIF4B, EIF4E2, EIF4E3, EIF4G3, EIF4H, EIF5, ELF1, ELMO2, ELOVL1, ELOVL5, ELOVL7, ELP1, EMC4, EMC7, EMD, EML4, EMP3, ENO1, EPRS1, EPS15L1, ERCC1, ERCC3, ESYT1, ESYT2, ETFA, ETS1, EVA1B, EVL, EWSR1, EXOC7, EXOSC10, EXOSC8, EZR, F13A1, F2R, FAAP20, FAH, FAM120A, FAM162A, FAM50A, FAR1, FARSB, FAU, FBXL3, FBXL5, FBXW5, FCER1G, FCGR2A, FCGR3A, FCGRT, FCMR, FCN1, FDFT1, FER, FERMT3, FEZ2, FGD3, FGR, FHOD1, FIG4, FKBP1A, FKBP8, FLI1, FLII, FLNA, FLOT1, FLOT2, FMR1, FNBP1, FNBP1L, FOS, FOXN3, FRG1, FRMD3, FTH1, FTL, FUNDC2, FUT8, FXR1, FXYD5, FYB1, G6PD, GAA, GABARAPL2, GAK, GANAB, GAPDH, GASK1A, GATA1, GBA2, GDI2, GET3, GGA2, GGNBP2, GHITM, GIT2, GLA, GLB1, GLG1, GLIPR1, GLIPR2, GLOD4, GLRX, GLUD1, GLUL, GMPR, GNA15, GNAI2, GNAI3, GNAO1, GNAS, GNB5, GNG11, GNG8, GNL1, GNL2, GNL3, GNL3L, GNLY, GNPTAB, GOLGA2, GOLPH3, GORASP2, GP1BA, GP6, GP9, GPAA1, GPCPD1, GPI, GPR137, GPS1, GPSM3, GPX1, GPX4, GRAP2, GRK2, GRK4, GRK5, GRN, GSN, GSTM2, GSTM3, GSTM4, GSTM5, GSTO1, GSTP1, GTF2A2, GTF3C6, GUCD1, GUCY1A1, H2BC12, H3-3A, H3-3B, HADHA, HADHB, HARS1, HAX1, HBD, HBG2, HBQ1, HDAC1, HDAC5, HDAC8, HDAC9, HEBP2, HERC2, HERPUD1, HEXB, HFE, HGS, HIF1A, HIKESHI, HINT1, HLA-A, HLA-B, HLA-C, HLA-DMA, HLA-DPA1, HLA-DPB1, HLA-DQB1, HLA-DRA, HLA-DRB1, HLA-E, HMG20B, HMGB1, HNRNPA1, HNRNPD, HNRNPDL, HNRNPK, HNRNPM, HNRNPU, HOMER2, HOOK3, HPCAL1, HPRT1, HPSE, HSD17B11, HSP90AB1, HSP90B1, HSPA4, HSPA5, HSPA8, HSPA9, HSPB1, HSPD1, HSPH1, HTATIP2, HTATSF1, HTT, HVCN1, IARS2, ICAM3, ID2, IDH3B, IDS, IFI27, IFI27L1, IFI27L2, IFITM2, IFITM3, IFNAR1, IFNGR2, IFRD1, IFT81, IGFBP2, IGSF6, IK, IKBKG, IKZF1, IL10RA, IL16, IL27RA, IL2RG, IL6ST, ILF2, ILF3, IMPA2, IMPDH2, INF2, INPP5D, IQGAP1, IQGAP2, IRF1, IRF7, IRF8, ISCA1, ISCU, ISG20, ITGA2B, ITGA4, ITGA5, ITGAM, ITGB2, ITPR2, ITSN2, JAML, JKAMP, KAT8, KATNAL1, KCMF1, KDELR2, KDM1A, KDM4C, KDM5A, KHDRBS1, KIF2A, KIF3C, KIFAP3, KLF2, KLF6, KLHDC8B, KLHL35, KLRB1, KLRF1, KRAS, KSR1, KYNU, LAMB2, LAMP1, LAMTOR1, LAPTM4A, LAPTM4B, LAPTM5, LARP1, LARP4, LARS1, LBR, LCK, LCMT1, LCN2, LCP1, LCP2, LDAF1, LDHA, LDHB, LEF1, LEPROTL1, LGALS2, LGALS3BP, LIG1, LIMD2, LITAF, LMAN1, LMNA, LOXL3, LPXN, LRPAP1, LRRC28, LRRFIP2, LSM1, LSM3, LSMEM1, LSP1, LST1, LTA4H, LTBP1, LY6G6F, LY86, LYL1, LYZ, LZTS2, MACF1, MACROH2A1, MAD2L2, MAF1, MALT1, MAN1A2, MAOB, MAP1A, MAP1LC3A, MAP1LC3B, MAP2K3, MAP3K1, MAP3K2, MAP4K1, MAP4K2, MAPK1IP1L, MAPKAPK3, MARCHF2, MARCHF6, MAT2B, MAU2, MBD2, MBD5, MBNL3, MBOAT2, MBP, MBTPS1, MCL1, MCRS1, MCUB, MCUR1, MDH1, MEA1, MEAF6, MECP2, MED15, MED16, MED28, MEF2C, MEST, METAP1, METTL22, METTL26, MFF, MFNG, MGAT4B, MGAT5, MGLL, MGST3, MIER1, MINDY1, MITF, MLEC, MLF2, MLLT3, MMP1, MNDA, MOB2, MORF4L1, MPP1, MRPL13, MRPL23, MRPL28, MRPL3, MRPL37, MRPL39, MRPL47, MRPS15, MS4A1, MS4A6A, MS4A7, MSRB2, MTCH1, MTMR12, MTMR14, MTPN, MTSS1, MTURN, MX1, MX2, MYD88, MYL12A, MYL12B, MYL6, MYL9, MYO1F, MYOM1, NAA38, NAAA, NACA, NADK2, NAGA, NAP1L1, NAPA, NAPG, NARS1, NAXE, NBEAL2, NBN, NBPF10, NBR1, NCF1, NCF2, NCKAP1L, NCKIPSD, NCOA7, NCOR1, NCOR2, NCSTN, NDUFA1, NDUFA10, NDUFA12, NDUFAB1, NDUFAF3, NDUFB2, NDUFB4, NDUFB5, NDUFS2, NDUFS3, NDUFS4, NDUFS5, NENF, NEXN, NFAT5, NFATC2IP, NFATC3, NFKB1, NFKB2, NFKBIA, NGLY1, NIPSNAP2, NKTR, NLK, NMD3, NME4, NOL8, NONO, NOP53, NOSIP, NPEPPS, NPM1, NPRL3, NR3C1, NRDC, NRGN, NSA2, NSMAF, NSMCE1, NSMCE4A, NT5M, NTAN1, NUB1, NUCB1, NUCKS1, NUCLEOLIN, NUMA1, NUMB, NUP107, NUP88, NUP98, NUTF2, NXF1, NXF3, OAS1, OAT, OAZ1, OCIAD2, ODC1, OGA, OGDH, OGFRL1, OLA1, ORAI2, ORMDL1, ORMDL3, OST4, OTUB1, OTUD5, OTULINL, OXA1L, P2RX1, PABIR2, PABPC1, PACS2, PACSIN2, PAIP1, PARK7, PARL, PARP8, PARVB, PARVG, PAWR, PBRM1, PBXIP1, PCBP2, PCF11, PCMT1, PCP2, PCTP, PCYT1B, PDAP1, PDCD2, PDCD4, PDCD5, PDCD6IP, PDE7A, PDGFA, PDHB, PDIA4, PDIA6, PDLIM1, PDLIM7, PEAR1, PEBP1, PEF1, PF4, PFDN5, PFN1, PGLS, PHB1, PHB2, PHF10, PHF11, PHF20L1, PHIP, PI4KB, PIGF, PIGT, PIK3AP1, PIK3CD, PIK3CG, PIK3R1, PIK3R5, PILRA, PIM2, PIP4K2A, PITPNM1, PITPNM2, PKIG, PKN1, PKP4, PLAAT1, PLAC8, PLAUR, PLCG2, PLEKHA8, PLEKHO1, PLIN3, PLP2, PLPBP, PLSCR1, PLTP, PLXNB2, PMPCA, PMPCB, PNISR, PNP, PNRC1, POLDIP2, POLE3, POLR2B, POLR2E, POLR2G, PPA1, PPA2, PPBP, PPDPF, PPIB, PPIG, PPM1N, PPP1CC, PPP1R12C, PPP1R14A, PPP1R18, PPP1R2, PPP1R7, PPP2CA, PPP2CB, PPP2R5C, PPP4R3A, PPP4R3B, PPP6R1, PPT1, PRCP, PRDX1, PRDX3, PRDX5, PRDX6, PRELID1, PREX1, PRKAB2, PRKAR1B, PRKAR2B, PRKCH, PRMT1, PRMT2, PRPF39, PRPF6, PRPF8, PRRC2C, PRSS50, PRTFDC1, PSEN1, PSMA4, PSMA5, PSMB1, PSMB10, PSMB3, PSMB6, PSMB7, PSMC2, PSMD14, PSMD7, PSMD8, PSME1, PSME2, PSME3, PSMF1, PSMG2, PTCRA, PTDSS1, PTDSS2, PTGES3, PTMA, PTMS, PTP4A1, PTP4A2, PTPN1, PTPN11, PTPN12, PTPN2, PTPN6, PTPRC, PTPRE, PUF60, PUM1, PVALB, PXK, PXN, PYGL, QPCT, QSOX1, RAB10, RAB11A, RAB13, RAB14, RAB18, RAB22A, RAB27B, RAB31, RAB32, RAB3GAP2, RAB5A, RAB6A, RAB6B, RAB8A, RABAC1, RABGAP1L, RABGGTA, RAC1, RACK1, RAD17, RAD23B, RAE1, RALGPS2, RALY, RAN, RASAL3, RASGRP2, RASSF1, RASSF4, RASSF5, RBBP4, RBBP6, RBL2, RBM3, RBM39, RBM5, RBM8A, RBMX, RBPMS2, RC3H2, RCSD1, RDX, RECQL, REEP3, REEP5, RELCH, RESF1, REST, REXO2, RFLNB, RGL2, RGS10, RGS19, RGS2, RGS3, RHEB, RHOA, RHOC, RHOT2, RIF1, RILPL2, RIPK2, RIPOR2, RNASEH2B, RNF114, RNF115, RNF126, RNF13, RNF130, RNF138, RNF24, RNF38, RNF5, RNH1, RNPEP, RNPS1, RO60, ROGDI, RPA2, RPL10, RPL10A, RPL11, RPL12, RPL13, RPL13A, RPL14, RPL15, RPL18, RPL18A, RPL19, RPL21, RPL23, RPL23A, RPL24, RPL27, RPL27A, RPL28, RPL29, RPL3, RPL30, RPL31, RPL32, RPL34, RPL35, RPL36, RPL37, RPL37A, RPL38, RPL5, RPL6, RPL7, RPL7A, RPL8, RPL9, RPLP0, RPLP2, RPS11, RPS12, RPS13, RPS14, RPS15, RPS15A, RPS16, RPS18, RPS19, RPS19BP1, RPS2, RPS20, RPS21, RPS25, RPS26, RPS27, RPS27A, RPS28, RPS29, RPS3, RPS3A, RPS4X, RPS5, RPS6, RPS6KA1, RPS7, RPS8, RPS9, RPSA, RRAS, RSL1D1, RSL24D1, RSPH1, RSRP1, RTCB, RTN2, RUFY1, RYBP, S100A11, S100A4, S100A6, SAFB, SAMD14, SAMHD1, SAMM50, SAP30BP, SARAF, SASH3, SATB1, SCAF4, SCN1B, SCP2, SCPEP1, SDHB, SEC11A, SEC11C, SEC23B, SEC24C, SEC61A1, SEC61B, SECISBP2, SELENOH, SELENOW, SELL, SEMA4D, SERF2, SERINC1, SERPINA1, SERPING1, SET, SF1, SF3B1, SF3B3, SFT2D1, SGTA, SH2B3, SH2D3C, SH3BGRL, SH3BGRL3, SHARPIN, SIK3, SIPA1, SKAP1, SKAP2, SKIC8, SKP1, SLA2, SLC25A39, SLC25A5, SLC25A6, SLC35D2, SLC38A2, SLC40A1, SLC50A1, SLC71A1, SLC7A7, SLIRP, SMAP2, SMCHD1, SMIM29, SMOX, SMPD1, SMS, SMU1, SNCA, SNF8, SNN, SNRNP200, SNRNP70, SNRPB2, SNRPC, SNRPD1, SNRPD2, SNRPD3, SNRPG, SNTB1, SNX10, SNX2, SNX3, SNX9, SOD1, SOD2, SP110, SP3, SPAG7, SPCS3, SPDYC, SPG21, SPI1, SPINT2, SPTB, SPTLC2, SQOR, SRGN, SRI, SRP14, SRP72, SRRM1, SRRT, SRSF2, SRSF4, SRSF5, SRSF7, SS18, SSB, SSBP1, SSBP3, SSR1, SSR2, SSR3, SSR4, ST13, ST3GAL3, ST6GAL1, STARD7, STAT5A, STAT5B, STAT6, STIM2, STIP1, STK10, STK17A, STK4, STMP1, STON2, STRADB, STRAP, STRBP, STRN, STT3A, STT3B, STX10, STX11, STX8, STXBP2, SUCO, SUMO3, SUN2, SUPT5H, SVBP, SVIL, SVIP, SWAP70, SWI5, SYNGR2, SYPL1, SZRD1, TACC1, TAF12, TAGLN2, TALDO1, TANK, TAOK1, TAOK3, TAPBP, TARS3, TBC1D10C, TBC1D17, TBC1D7, TBCA, TBCB, TBPL1, TCF3, TCF7, TCTA, TENT2, TERF2IP, TES, TEX9, TFPI, TGFB1I1, TGFBI, TGFBR2, THBS1, THEM5, THEMIS2, THOC2, TIMM17B, TIMP1, TINF2, TKFC, TKT, TLE5, TLK1, TLN1, TM9SF2, TM9SF3, TMBIM6, TMED2, TMEM131L, TMEM147, TMEM176B, TMEM179B, TMEM204, TMEM219, TMEM248, TMEM258, TMEM259, TMEM40, TMEM64, TMEM91, TMOD3, TMSB4X, TMX4, TNFAIP2, TNFRSF1B, TNNC2, TNPO1, TNS1, TOM1L2, TOMM7, TOP1, TOR1AIP1, TPM1, TPM2, TPM3, TPM4, TPR, TRAF3IP3, TRAPPC1, TRAPPC10, TRAPPC6A, TREML1, TRIM22, TRIM28, TRMT112, TRMT2B, TRPC4AP, TRUB2, TSPAN13, TSPAN2, TST, TSTD1, TTC17, TTLL7, TUBA1A, TUBA1B, TUBB4B, TUFM, TUSC2, TXNDC11, TXNIP, TXNL4B, TYK2, TYROBP, U2SURP, UBA2, UBA3, UBE2C, UBE2D1, UBE2D2, UBE2D3, UBE2J2, UBE2K, UBE2L3, UBE2N, UBE2Q1, UBE2R2, UBL5, UBL7, UBN1, UBXN1, UBXN11, UBXN2A, UBXN6, UFD1, UFL1, UIMC1, UNC119, UNC45A, UNC93B1, UPF3A, UQCRB, UQCRC1, UQCRC2, UQCRH, USF2, USP8, USP9X, UTP4, UXS1, VAPA, VDAC1, VGLL4, VIM, VMP1, VPS13A, VPS28, VPS29, VPS35, VPS39, VPS4B, VWF, WARS1, WASF1, WASF2, WASF3, WASHC2C, WBP11, WDFY4, WDR1, WDR11, WDR13, WIPF1, WIPI1, WNK1, WSB1, WSB2, XBP1, XPO6, XRCC5, XRCC6, XRN2, YAF2, YBX1, YIF1B, YIPF6, YME1L1, YPEL2, YWHAH, ZCRB1, ZFAND2B, ZFAND3, ZMAT2, ZNF346, ZNF778, ZNRF2, ZSWIM7, ZYX
